Paper: PMC13716223 (part 3 of 3)
Gene lists read by software from the paper's tables and supplementary files (Rummagene). Names were converted to human gene symbols, whatever the organism studied; row order is not kept.

Column: pone.0359516.s004.xlsx-Sheet1-DBP-related_HCC_targets
Genes (242): TK1, FGFR1, GSR, HMGCR, CTRC, NSD2, ADH1C, FABP3, ARG1, NSD1, HPN, PPARG, CDK7, ACP3, ALDH1A1, MECOM, MTAP, PLG, ACADM, FTO, SOD2, PRDM16, CBS, IGF1R, PIK3R1, IL2, SHH, PLK1, KDR, CTSL, CYP2C19, HDAC2, STK4, CTNNA1, ESR1, HNRNPA1, GCK, NQO2, ESRRA, PLAU, ESR2, TP53, EHMT2, EPHX2, CDK2, PPARD, FGF23, GRB2, PRMT5, MAP2K4, EIF4E, MAPK14, CYP19A1, PTGS1, FABP4, KMT2D, ITK, CDA, ALDH2, CYP3A4, DHFR, SERPINA1, FUT4, PARP1, EZH2, CYP2D6, STAT1, PAH, VEGFA, NQO1, IGF1, KRAS, GPI, OGG1, CYP17A1, TNFRSF1A, PYGL, HDAC1, BCL2L1, MMP7, MMP3, LCK, SETD2, MMP1, SHMT1, MDM2, FBXO11, LCN2, NR3C1, OTC, MAPK8, MMP12, GNMT, UBR4, PIK3CG, NCAM1, GSTP1, HSP90AB1, ALB, CDC42, FGFR2, PPARA, KIT, NR1I2, AKR1C1, L1CAM, DAPK1, FABP1, ALDH9A1, VDR, ANG, AKT2, REG1A, CXCR2, SOS1, MMP9, TPI1, PLA2G2A, BIRC7, DPP4, GPR55, MGAT5, HRAS, S100A9, TYMS, HDAC3, JAK2, BIRC3, TGFB2, CASP7, ADAM17, MET, CDH2, DOT1L, RXRA, CCNA2, NDRG1, SRC, PRMT1, GSTM1, ST6GAL1, MME, RARB, AR, PDPK1, RAF1, CSK, RPSA, ADM, FLT1, CHEK1, MEN1, GSK3B, FGFR3, CTSB, INSR, HMOX1, HSPA8, CASP1, DCK, JAK3, MMP2, EPHA2, TGFBR1, MAPK9, KAT2B, NR1H4, TEK, CDK6, NAA10, NRAS, NNMT, EPHB4, PRKACA, NAT1, NTHL1, ELANE, CYP2C9, MAPK1, WAS, AURKA, MMP8, PRDM2, FOLH1, NR1H2, EGFR, RARA, CARM1, KMT2A, MMP16, ACTB, GBA1, AKR1C3, NAT2, GSTA1, ERBB4, ANPEP, CERS2, PLAT, LGALS3, MMP13, PSAP, MIF, VCP, RPA1, SMYD3, TTR, XIAP, ATIC, VHL, ASAH1, HSP90AA1, ANXA5, MTHFD1, CASP3, ST14, F2, SHBG, NOS3, CCNE1, PTPN1, PTPN11, ABL1, THRB, MYCN, PTGS2, HSD17B1, TNF, PRKCA, PPP6C, MAP2K1, CCL5, PIM1, CTSK, PGR, SELE, ACE, KMT2C, CCNE2, MAPK10, SYK, TSPO
